Paper: PMC11086946
Source: Rummagene, which extracts columns of genes from supplementary tables. Genes are given as human symbols even where the study used another organism, and not in the table's order.

Column: pgae179_supplementary_data.docx-0-Gene
Genes (10): CCL2 CCL5 CXCL10 GAPDH IFI6 IL6 ISG15 S100A8 S100A9 TNF
